Paper: PMC10566037
Source: Rummagene, which extracts columns of genes from supplementary tables. Genes are given as human symbols even where the study used another organism, and not in the table's order.

Column: 12920_2023_1663_MOESM5_ESM.xlsx-Sheet1-Unnamed_1
Caption: between GBC and NGB samples in GSE76633 and GSE100363 datasets. 2758 up-regulated mRNAs and 15**4**  Additional file 5: Table S4. The ceRNA network of GBC containing 211 mRNAs, 1 miRNA, 2 lncRNAs, and 48 circRNAs
Genes (256): ABL2, AGR2, AHNAK2, ANKS6, ANXA11, ANXA3, AP2B1, ARHGAP18, ASAP1, ASAP2, BAG3, BCAP31, BCAT1, BCAT2, BICD1, BMP7, BRCA1, C9orf40, CA12, CALR, CAPG, CARS2, CASK, CASP8, CBL, CCDC137, CCDC6, CCDC97, CCP110, CD44, CD47, CDK1, CDR2L, CELF2, CELSR2, CELSR3, CEP135, CFL1, CHEK2, CIT, CKB, CNIH4, COG5, COL12A1, COL1A1, COL24A1, COL5A2, CPTP, CREB5, CTTN, CTTNBP2NL, CYBRD1, DAP, DAPP1, DLG3, DNAJA4, DOCK5, DRAM1, DSC3, DYNC2H1, DYRK2, EME1, ENAH, EVPL, FAM111A, FAR1, FASN, FGD6, FHDC1, FLVCR1, FMN1, FSCN1, FSTL1, FTSJ1, FUT4, FXYD3, GALNT6, GALNT7, GAPDH, GFPT1, GFPT2, GLI3, GLS, GMPS, GOLM1, GPD2, GPR63, GPRC5A, GPS1, GRHL2, HDAC7, HERC4, HILPDA, HK2, HLA-DPB1, HMGA1, HPS3, HSPBP1, IGF1R, IGF2BP1, IGFBP5, IKZF2, ITGA11, ITGA6, ITPR3, JPH1, KCNJ12, KIF3A, KLC2, KLF5, KRT17, KRT19, KRT80, KYNU, LAMC1, LASP1, LDLRAD3, LIMK1, LIMS1, LMO4, LMO7, LPAR2, LRP10, LRP12, LSAMP, MAP1A, MAP1B, MARCKS, MBOAT2, MCU, MEX3B, MGAT4B, MLLT3, MSI2, MXRA5, MYBL2, MYO1C, MYO5A, NACC1, NEBL, NETO2, NLRP2, NOP2, NPAS1, NUAK2, OAS3, OR51E2, PACS1, PAPPA, PDCD6, PDE3A, PDGFRB, PDK1, PEG10, PGK1, PHF6, PHTF2, PLAGL2, PLAU, PLEKHA7, PLEKHG2, PLXNA4, PM20D2, PNMA2, POLR1A, PRKX, PSMD2, PSMD5, PTBP3, PTGS2, PTPDC1, PTPRE, QSER1, RAB11FIP1, RAB22A, RARG, RASGRP1, RB1, RBL1, RBPJ, RFWD3, RHOBTB2, RNF24, RPGRIP1L, RRM2, S100A11, SACK1H, SESTD1, SFMBT2, SGCB, SHROOM3, SIPA1L3, SIX4, SLC1A3, SLC26A6, SLC36A1, SLC39A10, SLC41A1, SLC6A9, SLC7A11, SLCO2A1, SMAD3, SMC2, SP4, SRGAP1, SSH2, STMN3, STXBP5, SWAP70, SYK, SYT11, TAF4B, TANC2, TC2N, TFAP2A, THBS1, THRA, THY1, TMEM237, TMEM8B, TMOD2, TNIP1, TPM1, TPM3, TPM4, TRIM16, TRIM25, TROAP, TRPS1, TTF2, TTYH3, TUBA1A, TUBA1B, TUBA4A, TUBB6, UACA, UBE2Z, UCK2, USP46, USP54, VASH1, VPS72, WIPF2, WNT3, WWC3, XPR1, YWHAQ, ZBTB26, ZC3H15, ZFHX2, ZNF100, ZNF207, ZNF610, ZNF827, ZSCAN12, ZWILCH

Column: 12920_2023_Article_1663.nxml--Symbol
Caption: key words “gallbladder carcinoma” and “cancer”, we identified the top 10 genes, namely BRCA1, CHEK**2**  Top 10 genes selected from ceRNA network of characteristic miRNA by varElectBRCA1CHEK2RB1CASP8PTGS2CD44KRT19CDK1PVT1MXRA5
Genes (9): BRCA1, CASP8, CD44, CDK1, CHEK2, KRT19, MXRA5, PTGS2, RB1

Column: 12920_2023_1663_MOESM10_ESM.xlsx-Sheet1-Table_S9_The_potential_effects_of_EOMES_FOXA1_FOXH1_OTX2_REST_on_GBC_by_regulating_hsa-miR-4770
Caption: “cancer”, we identified the top 10 genes, namely BRCA1, CHEK2, RB1, CASP8, PTGS2, CD44, KRT1**9**  Additional file 10: Table S9. The potential effects of EOMES, FOXA1, FOXH1, OTX2, REST on GBC by regulating hsa-miR-4770
Genes (5): EOMES, FOXA1, FOXH1, OTX2, REST
